Paper: PMC11355953
Gene lists read by software from the paper's tables and supplementary files (Rummagene). Names were converted to human gene symbols, whatever the organism studied; row order is not kept.

Column: materials-17-03995.nxml-Table_4-Parameter
Genes (11): C12orf57, SUPT20H, C3, BBS9, C4A, C9, C6, C2, C7, PLAC8, C5
